Paper: PMC10266965
Source: Rummagene, which extracts columns of genes from supplementary tables. Genes are given as human symbols even where the study used another organism, and not in the table's order.

Column: hoad022_supplementary_tables.docx-3-Supplementary_Table_S4_Variants_identified_by_WES_following_bioinformatic_analysis_for_the_Pakistani_families_2
Caption: the correct band size before Sanger sequencing. The primer sequences used are listed in **Supplementary Table S1**  Click here for additional data file
Genes (9): AIFM1 FDFT1 DOCK8 PGAP6 H2BW2 LNP1 RPL10 ATRX ADAD2
